Paper: PMC3825415
Source: Rummagene, which extracts columns of genes from supplementary tables. Genes are given as human symbols even where the study used another organism, and not in the table's order.

Column: 10495_2013_Article_886.nxml--Fusion_partners
Genes (10): TACC3 LRRFIP1 FGFR1OP2 BCR FOXO1 MYO18A PLAG1 TACC1 CPSF6 CUX1
